Paper: PMC8325214
Gene lists read by software from the paper's tables and supplementary files (Rummagene). Names were converted to human gene symbols, whatever the organism studied; row order is not kept.

Column: 13072_2021_408_MOESM1_ESM.xlsx-H2A_X_WT-KO_D0_DEGs-Gene
Caption: cell size (mean corpuscular volume, MCV) compared to WT mice (Additional file 2: Fig. S**1**)  Additional file 1. Differentially expressed genes (DEGs) derived from RNA-seq analyses of wild-type (wt) vs. H2A.X or BAZ1B knockout HUDEP-2 cell lines. Contains lists of DEGs (log base 2 +/−1.5 change) identified by comparison of wt vs. H2A.X KO lines, or of wt vs. BAZ1B KO lines, at d0 and d6 of maturation
Genes (517): ARHGAP42, MRTFB, CTSS, FGFR4, EPB41L5, ZNF106, GPR174, STARD8, PSD4, CR2, PARP4, HBA1, ANKRD50, ACSL4, CRACDL, SPTAN1, CERCAM, DIXDC1, CELF3, HLA-E, IGF2R, SLC25A39, KAZN, AFF1, RNF111, PAPSS1, IRAK3, SEL1L3, INPP5F, SRCAP, MACF1, KLHL11, MS4A2, AURKC, SPEN, PDE3A, ITGB4, NBPF15, TBC1D10A, ZKSCAN1, CORO1A, NCR3LG1, CHD9, GPSM3, ACKR1, BLTP1, DNAH8, WT1, VPS13C, EPS8, PIK3CG, HERC2, NEO1, PITX1, ATXN7L1, SFXN3, TESPA1, NMT2, WIPF1, LRP12, SYT11, STS, SIGLEC6, ARMCX4, GYPA, KLHL3, MAP1A, STK32B, EIF1AY, ZNF569, TBC1D2B, MCTP2, BIRC6, GPR85, MAD1L1, EPHX2, RUNX2, GATA2, EHD2, ARHGEF11, PGR, HLA-C, TNS3, PLEKHA5, TRIM67, ITGA2B, COBLL1, PPM1E, SATB2, TRIM38, ARHGAP39, CLIP1, GAN, SYTL2, UBXN7, SLC6A9, MYCBP2, SCPEP1, ATP5IF1, PLCB2, KIF1B, NPAS1, ZNF280C, TRIM61, ZNF829, IFIT3, CYRIA, TANC2, WDFY3, AKNA, HOOK3, CEP55, EPX, SETD2, PAQR9, REV3L, S100A11, MAST4, MCF2, RELN, ITSN2, DYNC2H1, ZNF510, ASPH, MFAP3, AKAP11, AASS, GCNT1, JUND, ANKRD36B, PTPRB, SLC38A1, SNTB2, BTG2, PRKCB, MGA, RUSC2, PRKD3, PRRG4, AQP1, KIF13B, ZNF318, MSN, DOCK8, CERK, HERC1, EEA1, MATK, FZD6, CCSAP, ZNF292, VPS13B, SLC12A6, MAN1C1, SMCO4, MDN1, LAMP3, ACP3, CELF2, DENND4C, SH3KBP1, B3GALNT1, FER, PNMA3, ZNF521, CLGN, SERPINB1, ZNF724, ACACB, ASXL2, SEC24A, KAT6B, PIGQ, LRP6, SOWAHA, PDGFC, BEX1, ARHGAP5, DOCK6, ZNF669, TRANK1, BRCA2, LIF, NDUFA11, DAPK1, CASP8AP2, RGS20, NIBAN1, ANKRD17, ATF3, CILK1, PTPN22, ZBTB37, BPTF, TJP2, ELMO3, FNIP2, SLC37A1, MPDZ, GAB2, APAF1, CD52, ANKRD36C, RASAL2, ALAS2, USP9Y, POMK, NPIPB13, TM6SF1, USP34, KRABD3, PRRT1, BCL9L, HIVEP1, NCOA3, BLVRB, ATP11A, STXBP5, ATRX, ATF5, TBC1D8B, A4GALT, KSR1, PIK3C2A, ARHGEF6, ZNF81, ZNF160, GYPB, GM2A, TNFRSF8, ZNF570, TSC22D1, SLC16A7, ERO1B, BOD1L1, ANTXR2, MYO1F, KLHL6, FNBP1L, NBPF3, TMC6, NFAT5, MAGED1, AHNAK, LMBRD2, MGAT5, VCL, SNAI2, DISP2, CRYBG3, SORT1, PACSIN1, FARP1, PLEKHA1, ASPM, GADD45A, CST7, APH1B, RALGAPA2, PHOSPHO1, REL, KMT2C, AKAP13, NDUFAF8, UQCC3, TSPAN5, ROGDI, MYL4, SCAND1, REX1BD, AHCYL2, ZNF254, SLC30A1, CALB2, KAT6A, ELMO1, LUZP1, VPS13D, CA3, BTN2A2, EXOC6B, LMO7, ACER2, PEAK1, UROD, FLNB, SPRY4, SASH1, BRWD3, MYLK3, KIF14, NOTCH2, TASOR2, ANKRD36, ETV5, PRR14L, MED12, RGCC, IKZF2, ZBTB21, TAOK1, CLIP2, SLC22A4, PPP1R18, BDP1, MAP3K5, SLC4A7, ZNF845, KIF3A, ARHGEF37, NCKAP5L, C14orf180, SLC35D1, MAGI1, ARL10, CCSER2, PRKDC, AKAP9, NF1, LPCAT1, MYO9A, ZNF607, TULP4, ZFPM2, RUNX3, ITGB7, AAMDC, ANKRD33B, PRAG1, PFKFB2, EP300, DLG4, CIBAR1, ANXA1, FBXL14, LPIN1, AGER, SRGN, EIF2AK2, ZNF91, GALNT14, PET100, ABCA3, COL15A1, SCN2A, MRPL54, NCF4, VDR, HECTD2, ROBO2, ZNF525, NDST1, RNF157, CPA3, LMO3, LAMC1, ANKIB1, KIFC3, PIKFYVE, CRACD, FMNL1, USP54, CKB, ZNF217, CEBPA, CPLANE1, SERPINB6, LGALS1, DDR1, FCHO1, DLC1, DIP2B, VILL, POGLUT3, ZNF611, SLC6A6, LRRC2, TRRAP, MFGE8, ZC3HAV1L, CDC14B, ACAP2, PRRC2C, MT-ND5, SLC5A3, ZFYVE16, RFTN1, ALMS1, HACD4, CDR2L, ZNF649, FAM184A, HPGDS, USF3, TNFAIP8, ZNF609, ASH1L, RBBP9, SYNGAP1, SIPA1L1, HRH2, KIT, ITPR2, RAB4A, ZEB1, NSD1, HSPG2, ATP9A, STARD9, GPR153, LRP4, UNC13B, LPP, HSPA2, SAMD9, FGF9, FBXO41, IQGAP1, TUT4, PSMB9, ARMCX1, GTF2I, KCNAB2, SLFN13, NPAT, CREB3L2, IQGAP2, PLEKHH2, VPS13A, ZKSCAN8, SLC39A10, MED13L, TMEM86B, CHD7, UBE2C, APOBR, HUWE1, ZNF699, KMT2A, GSN, UBR4, BAZ2B, ME3, SFMBT2, DYNC1H1, C3AR1, GCSAML, CDK15, GFOD1, ELAC1, LPCAT2, MTCL2, DNAAF9, AHSP, SACS, PANK1, CHM, RGS3, FOS, ATM, NBEAL1, SLFN14, UBN2, MACC1, ALS2, SEC14L5, FILIP1L, ERC1, PACSIN3, MKI67, RALGPS2, QSER1, MGST3, COTL1, RHEX, PLTP, PTPDC1, P2RX7, VAV3, POLR2A, MICAL3, CPED1, IL18, CARD6, MPZL1, EPB41L4B, PAQR8, CRIM1, SMAD1, SMPDL3B, SMIM1, SHPRH, RUNDC3A, NTRK1, LAMC3, ZBTB41, AQP10, GPATCH8, ACSL5, PLEKHG2, CBL, TRPV3, HELZ, MBOAT7, CEP170, ITPR1, KDM5B, RIF1, HECTD4, ZNF14, CEP350, FBN1, KMT2D, FUT9, GRK3, PSMB8, SMG1

Column: 13072_2021_408_MOESM1_ESM.xlsx-H2A_X_WT-KO_D6_DEGs-Gene
Genes (654): H3C13, CASD1, MCTP2, BRWD3, ATRX, STAG2, B3GALT9, ZNF430, CARNS1, CD320, GATA2, LCN15, LDHB, DNAJC6, NIBAN1, CCDC186, QSER1, HES5, MATK, MICOS13, UHMK1, NOMO2, ZNF14, YDJC, ALDH6A1, MRPS26, TPSG1, TMEM141, LMTK2, FCHO2, MTCL1, WNK1, LSM10, PPIP5K2, CEP135, GCHFR, ZNF541, IKZF4, CSKMT, AFF4, UFL1, NHERF2, FAS, SHPRH, RAPGEF2, VPS13D, BRD10, WDFY3, VPS13C, ZNF570, GABBR1, AKAP13, CKB, VILL, ZNF607, CLCN3, TMEM150A, ZNF888, POLR2A, CEP350, FAM50B, GPR160, TRAPPC10, BICRAL, IFIT3, BBX, TBC1D30, MBNL3, MACC1, ZNF654, BCOR, HECTD2, NCOR1, ENO3, NBEAL1, CCN3, SP1, H3C8, PRSS57, BOD1L1, CAPG, SYDE2, ARPC1B, SIGIRR, IL6ST, NEO1, TRIM46, PJA1, METRN, ANTXR2, STX3, FGD6, PLSCR4, ACTL10, ATP7A, H4C5, BRPF3, FBXO30, KIAA1671, MORC3, C19orf81, SLFN14, HBQ1, ZNF704, RIF1, AGO2, WDTC1, PLEKHM3, CISD3, SLC27A5, PAXX, FZD6, SLC24A1, H3C11, ZNF611, PDPK1, MYO9A, FAM184A, GALK1, NDUFS7, ANXA6, ALPL, SPEN, ETV4, LRRC2, TNNI3, SEC14L4, CCSAP, PRKDC, LGALS1, ASH1L, CA3, RPS19BP1, H2AC12, TNXB, H1-4, FGD4, PIK3AP1, POLH, EIF2AK2, RUNX2, ZNF829, ZNF236, COPA, HCFC2, HAGHL, RAB8B, LEPR, SLC23A2, KLF13, IPMK, NXPE3, UBASH3A, H1-5, KMT2D, PRDM8, PBX1, SRCAP, VIM, HERC1, IGF2R, KDM5A, PMS2, ATP11A, FOS, EEA1, CRACD, PHF3, DAAM1, NEDD4, TMPPE, LRBA, SFMBT2, MEX3B, PAPSS1, ADD3, ATP9A, CST3, NR2F6, IFIT2, TMEM63C, SMURF2, CCNE2, CASP8AP2, CXCL8, OSBPL8, DDX60, USP9Y, ATAD2, PDZK1IP1, ANKH, ZNF567, IQGAP1, VCL, XPR1, ARID4A, ERCC5, IQSEC3, CTNND1, SYTL1, TRIM33, BRCA2, NMB, RORA, TPSB2, IFITM3, PRAF2, NCBP2AS2, SLC30A1, SLAIN1, E2F7, MED13, ZMIZ1, RNF144B, TASOR2, TAOK1, TRAK2, GTF2I, B3GALNT1, SDF2L1, HERC2, RIMS3, PLCL2, CHD9, TCEA2, KLHDC8B, RTN2, FRYL, ACSL6, YPEL2, DENND4C, H4C13, PIKFYVE, NDUFA13, MICAL2, ATG9A, KRT19, PRRG4, MAP9, HIPK1, ARHGEF12, EPSTI1, CHM, H3C1, BAZ2B, APOE, XRN1, N4BP2, USP9X, AURKAIP1, CAPS2, TUSC1, APC, FBXL15, PSD4, MZT2B, APOBR, SP4, AGPAT4, ZNF699, SAMD9, SYNE3, LCORL, NPW, SMOX, RICTOR, TRAPPC6A, RELB, PLEKHJ1, TANC2, SOS2, KAT6B, ATOX1, ZNF525, PGR, SERPINB6, MOCOS, FAM24B, KMT2A, ZFY, CRACDL, TBC1D2B, SQOR, TNRC6C, UBN2, PIK3CG, ENPP4, ZNF217, AFF1, GADD45B, DLC1, ANKRD17, ANK1, ATP5IF1, SSH1, TNFRSF1B, TMEM245, ELOB, TET2, CPEB4, SLC37A1, CD70, AASS, TAF1, HOOK1, SEPTIN9, ANXA2R, JAK2, EP300, H3C12, NME3, USP13, PRR7, NFAT5, PTGER3, DOP1A, H4C4, NT5C, AURKC, INPP5F, HSPB1, H3C7, ZNF724, PARD6A, RELN, ASXL2, NECTIN1, KIDINS220, ITGAE, FNBP1L, NETO2, GCSAML, MAGI3, GDF11, EIF4A1, UNC13B, HPGDS, SNX33, EPB41L5, FARP1, MEGF9, GCC2, TMSB10, NPM3, ARHGDIG, ITSN1, H4C6, CMKLR1, LAMTOR4, TBC1D8B, FOXO3, KMT2E, ZBTB37, SATB2, BIRC6, NR3C1, MPDZ, FOSB, MPP7, PHLDA2, SLC7A1, LIMA1, REL, SMC5, RGS3, LRRC7, SELENOP, RNF208, RNF157, BMF, ERC1, DDI2, PLEKHH2, HIVEP1, SMG1, PCNX1, TMSB4X, GFOD1, AKAP9, FMNL3, ANXA1, ATP11B, MGAT4A, ZNF714, CYBA, CST7, CLEC11A, PDK4, IRS1, UBE2C, NPAT, LRP6, MED13L, H3C3, RHEX, TM6SF1, HIP1, ERBIN, FAM13A, REX1BD, CRYBG3, ZNHIT2, MFAP3, HECTD1, S100A4, NTHL1, UQCC3, ZNF593, CDK15, CHD6, SELENOH, ZNF292, CIBAR1, NF1, SECISBP2L, H4C1, NIPBL, BLTP1, DHRS2, THRB, ME3, PARP14, SORT1, TLN1, NRARP, LYST, ZNF107, HERC5, IGFL2, ATP5F1D, H1-3, ACER2, NOTCH2, CAPN5, CYFIP1, TRIM61, GCLM, SCAND1, MTLN, ESPN, FRS2, H2AC11, SOHLH2, EXOSC4, CD2AP, RB1CC1, P2RY11, SYNC, TPSD1, RB1, RALGPS2, ARHGEF37, MYCBP2, RANGRF, DZIP3, STK32B, NDUFS6, KAT2B, USP34, KIF1B, PRR11, KMT2C, PHLPP2, ZC3HAV1L, USP37, ZEB1, SLC12A6, RBAK, ZNF772, CAMK1D, BARD1, AKAP6, ZNF569, RASAL2, PEAK1, FYCO1, PGM2L1, FOXN3, H4C2, MRPL23, MCRIP2, NBPF3, MPHOSPH9, KIF27, AK4, MRPL12, SLFN13, MZT2A, COBLL1, LUZP1, REST, KIF5A, MICAL3, KAT6A, KDM7A, H3C10, IPO4, HEPACAM2, MYO1F, SCNN1D, EPS8L2, AKAP11, SORBS1, C14orf180, CDK12, PIK3C2A, CTXN1, PELI1, CARMIL3, ARHGAP5, NAT14, BST2, MT-ND5, IGF1R, RIC1, HELZ, CEP170, ZNF669, VPS13B, PET100, RUNX1T1, ZNF510, TTLL5, NDUFS8, ALMS1, BPTF, SMAD1, PDGFC, ATP13A3, NCR3LG1, IL1R1, TNS1, MAP3K5, POMZP3, TNRC6B, TLN2, CTSS, NSD1, MAP3K20, ZNF468, TEAD1, TET3, EHHADH, TMEM160, HRH2, CREBBP, PBRM1, MED12, DYNC2H1, NCEH1, JMJD1C, SMC2, MGAT5, ARRDC3, GPR174, H4C3, TBC1D1, PPP1R35, MYSM1, S100A11, EPB41, TPSAB1, CD63, VPS13A, SYCP2L, ATG2B, USF3, ANKRD12, ZNF441, BOLA1, POMK, TACC1, PTGR1, ENDOG, TUT4, LSM7, MAGED1, NCOA2, MACF1, STRN, SAMD9L, ANTKMT, KLHL11, TXNDC16, HECTD4, DENND4A, SERTAD1, BAZ2A, HMGA2, ATM, RFTN1, ARMCX1, FGFRL1, ZNF160, TAF2, ZKSCAN8, ITGB1, ZNF649, DMXL1, MAST4, BMAL2, MED1, C1orf122, CCDC85B, HIPK3, ZNF521, SNX29, HEATR5B, LRP1, HUWE1, MRTFB, HUNK, RAD50, CARD6, REV3L, IER3, MPZL1, TRRAP, ZNF254, ARHGAP18, H4C8, BDP1, NDUFAF8, FRRS1, RANBP10, SURF2, LPIN1, RAB4A, LATS1, APAF1, HOOK3, PLEKHA1, CRACR2B, ZNF91, KLK1, ZNF543, AFDN, TMEM273, RNF217, MAN1A1, PFKFB2, ATP2B1, PLEKHA5, HES1, COL15A1, RUNX3, MKI67, CD52, TNFSF9, CLIP1, TNFRSF12A, HERC6, BRIP1, ZNF845

Column: 13072_2021_408_MOESM1_ESM.xlsx-BAZ1B_WT-KO_D0_DEGs-Gene
Genes (98): EGFL6, EPPK1, ARPP21, KYNU, TUBB2B, MCTP1, NDRG4, PEG3, HBG2, TDRD10, FPR3, PLS3, IL2RG, SNCA, ARHGAP22, KCTD17, TNFRSF1B, ATP1B2, GPNMB, SNTG1, ISL2, TFAP2A, RASAL3, SHE, LTBP1, HACD4, KLHL23, ZFPM2, SLC16A8, GPX3, SERPINB1, SOX4, ST3GAL4, CEBPE, DMD, SYBU, PITX1, ZNF160, ALPL, UNC13B, SEMA4D, ASB9, ZNF711, IL5RA, DIRAS1, SNPH, SLAIN1, MTUS2, CRISP3, ZBTB16, MAN1C1, PCSK1N, HRH2, AIF1L, COL2A1, FRMD4A, ZNF215, MYLK3, SH3BGRL2, CCN3, ANGPT1, TRIM67, IGSF3, NEXN, RNF182, PROKR1, AREG, CRYBG3, DGKH, MATK, PPP1R14A, C11orf96, RFTN1, TRIM10, INPP5F, C14orf39, FRK, TMTC2, TBC1D8B, IFIT3, SPIRE1, ZNF345, PRKN, ZNF214, ACAP1, KRT18, EVL, LAMC3, GRTP1, IL40, IFIT2, FMO5, SLFN13, ARHGEF3, ARHGAP25, SLC4A1, VAV3, CALB2

Column: 13072_2021_408_MOESM1_ESM.xlsx-BAZ1B_WT-KO_D6_DEGs-Gene
Genes (134): PRDM8, AURKC, IGSF3, ABAT, SH3KBP1, ZNF689, SNPH, NBPF26, DMD, ACAP1, FBXO41, MATK, MTUS1, TRABD2A, ZNF160, ZNF790, CEBPD, HBG2, ZNF711, NEXN, PTPRF, PITX1, ASB9, PEG3, ST8SIA1, APOE, TBC1D8B, PTPN22, PTGR1, CA3, PLAGL1, ZNF701, SPTAN1, INPP5F, ANXA1, MAGEF1, TNS1, C14orf39, SNCA, IRAG2, CCN3, TMEM140, C11orf96, TMTC2, SLFN13, ZNF667, SIGLEC6, SOX4, H1-0, TFAP2A, HACD4, HIPK2, SERPINE1, ZNF83, FMO5, RUNDC3A, COLQ, SH3BGRL2, UNC13B, ZNF215, HIF3A, ZFPM2, CLCF1, RUNX2, RYR3, HPGDS, ARG1, MCF2, SNX33, SEMA4D, BTBD8, HMOX1, RFTN1, ST3GAL4, RNF182, PLEKHA2, ZBTB16, ARG2, ABLIM3, POU4F1, SEL1L3, CMKLR1, ERO1B, SHE, DGKH, CRYBG3, GPX3, ISL2, KLHL23, LAMC3, ZNF136, MAN1C1, SLC46A3, GCSAML, ARHGEF3, VASH1, ETV4, TRPC4, COL2A1, HBG1, CST7, ZNF214, ZNF704, HRH2, SERPINB1, SLC37A2, PLS3, PKM, EHD2, LGALS3BP, SLC2A3, FBN1, SNTG1, SLC16A8, EGR1, ZNF320, TDRD10, NR2F1, PCSK9, PPP1R14A, CRISP3, PIK3CG, SLAIN1, KRT18, MYLK3, KYNU, ARHGAP22, PDK4, CRYM, SFRP2, NECTIN1, RYR2, TBX20, CDKN1A
